Paper: PMC8802063
Source: Rummagene, which extracts columns of genes from supplementary tables. Genes are given as human symbols even where the study used another organism, and not in the table's order.

Column: main.nxml--Primer
Caption: Fast Real-Time PCR System (Applied Biosystems). The sequences of primers used are listed in **Table 2**  Sequences of Primers for Quantitative PCRMouseCYP8B1CYP7A1CYP7B1CYP27A1PGC1αDIO2Prdm16UCP1CPT1aCPT1bCPT2ACOX1ACOT1ACADMACSL1PDK4NTCPOATP2MRP2BSEPOSTβMRP4ASBTTNF-αIL6IL1βATGLHSLSREBP1SCD1FCD3636B4HumanTGR5
Genes (24): ABCB11, ABCC4, ACADM, ACOT1, ACOX1, ACSL1, CD36, CPT2, CYP27A1, CYP7A1, CYP7B1, CYP8B1, DIO2, GPBAR1, IL6, LIPE, PDK4, PNPLA2, SCD, SLC10A1, SLC10A2, SLCO1B1, SREBF1, UCP1
